Paper: PMC9814426
Gene lists read by software from the paper's tables and supplementary files (Rummagene). Names were converted to human gene symbols, whatever the organism studied; row order is not kept.

Column: 13039_2022_Article_634.nxml--Gene_Locus
Caption: molecular pathways of genes associated with the same type of autosomal dominant epilepsy (Table **3**)  Chromosomal loci and genes associated with autosomal dominant lateral temporal lobe epilepsy and autosomal dominant nocturnal frontal lobe epilepsyETL6ETL3RELNCPA6ETL4LGI1GALETL2CHRNB2CHRNA2KCNT1ENFL2CHRNA4
Genes (9): CHRNA4, GAL, CHRNA2, KIAA1217, LGI1, RELN, CHRNB2, CPA6, KCNT1
